Source: Rummagene, which extracts columns of genes from supplementary tables. Genes are given as human symbols even where the study used another organism, and not in the table's order.

Genes (87): GLB1, CNN2, LOXL3, RAB6B, S100A9, THBS1, CLIC1, RAD23B, CD9, DBNL, TAGLN2, PEBP1, MMRN1, ENO1, MAPRE2, ILK, PYCARD, EIF4A1, MPP1, MYH9, LSP1, ARHGDIB, TRHDE, AK1, TPM4, RAB27B, MTPN, TUBA1A, ASL, ITGA2B, CTTN, LGALSL, S100A8, CTSA, TXN, GLG1, TUBB, CDHR2, CSTB, CRKL, SERPINB1, LY6G6F, EHD3, MNDA, COTL1, SH3BGRL2, ITGB3, SDC4, FGA, PF4, PRDX5, SNCA, TUBA4A, CFL1, LASP1, SH3BGRL, EEF1G, EIF5A, MYL6, PGM1, TLN1, APLP2, AZU1, ZYX, TREML1, PDLIM1, GP6, PF4V1, PTPN6, CAPZA1, HPSE, GRB2, SKAP2, FERMT3, GP5, ANGPT1, SELP, SEMA4D, APP, VASP, GMFG, RAB7A, UBE2L3, CSRP1, RAB11A, PKM, CALD1
Column: 41598_2023_Article_30103.nxml--Gene_symbol
Caption: unique peptides and 1041 proteins of the identified proteins were quantifiable (see Supplementary Table S**2**)  Proteins showing statistically significant increases (> 2.0-fold, P-value < 0.05) from TMT-labeling based quantitative analyses of psoriasis groups with and without CVD risk factorsTREML1MNDALY6G6FGP6C6orf25; MPIG6BZYXILKEIF4A1MYL6MAPRE2PDLIM1CALD1TUBA1ACNN2CTTNCFL1TUBA4ACRKLTAGLN2CSRP1LASP1DBNLFYB; FYB1RAB27BCDHR2VASPPYCARDMYH9CAPZA1LSP1TRHDECLIC1RAB7AMPP1MTPNFERMT3S100A8SDPR; CAVIN2EEF1GSELPCD9GMFGITGB3RAB11ALGALSLTLN1S100A9PTPN6ENO1EIF5ATUBBTPM4PRDX5EHD3GRB2SERPINB1ASLCSTBFGATHBS1ARHGDIBSEMA4DSNCATXNGLB1SDC4ITGA2BGP5HPSECOTL1RAD23BSH3BGRL2AK1PEBP1PGM1PF4V1SH3BGRLAPLP2PKMRAB6BLOXL3UBE2L3PF4MMRN1ANGPT1CTSASKAP2AZU1APPGLG1

Paper: PMC9938257
